Paper: PMC6161669
Source: Rummagene, which extracts columns of genes from supplementary tables. Genes are given as human symbols even where the study used another organism, and not in the table's order.

Column: annrheumdis-2018-213412supp002.xlsx-Table_S5-Unnamed_3
Genes (181): DSP, SPTSSB, LGR6, RNF141, APIP, NDUFS1, THUMPD2, GSTM1, JRK, ALPL, AZI2, ARPIN, PSMD2, F13A1, GPX4, CDK5RAP2, TAF3, EXD1, OTUD3, C19orf25, STOM, MACROD2, PLA2G2C, C1D, TNIK, FBXO11, PNKD, PPP1R37, KREMEN1, KLHL24, SLC4A7, ADAT3, NDUFAF1, TMEM161A, GALM, FOXO3, ALDH8A1, SIRAL2, PPM1N, RHOC, SRSF7, ZWINT, SOCS5, TIMM13, PDGFD, DENND2B, ZDBF2, HAPLN3, LPCAT2, TRIM44, MORN2, SLC25A26, CSDE1, INO80D, RNF25, BCS1L, PRR5L, CRYGS, ATMIN, ECE1, RAPGEF3, STRIP1, ABCF3, VWA5B1, POLR2H, AP4B1, SLC16A1, PLEKHM3, GPATCH2, EPHB3, PPP5C, MSR1, ZNF419, HSD11B1, PROK2, RPS15, GAMT, ARK2N, RNF157, TRAPPC6B, SCUBE2, GADD45B, TOR1AIP1, DENND5A, PPFIBP2, HID1, TMEM41B, ZNF638, GAN, AKNA, SLC35E4, KATNAL2, IRAG1, PSMD5, ABHD17A, THOC5, GRB2, MX1, RRP15, LTBP2, LIF, RWDD1, STK11, GRIK4, SUMO2, DNAJB11, CPSF7, EIF4G3, GSN, TNFSF13B, SMC5, ABCC5, SDK2, ZBTB7C, EIF3F, DAB2IP, TYRO3, AKR7L, APOLD1, BBS2, CAMK2N1, NDUFS7, SOX7, CMC2, CSGALNACT1, TRIM66, CREM, ZNF354C, POLR2E, SLC39A3, AHI1, ANGPT2, AAMP, SLC25A42, WNT1, LYRM7, PARL, CCDC61, MTFP1, LIMS2, OLFML1, SLA, ZNF253, C6orf163, RNMT, RDH14, APOE, MAP6D1, CETP, TRIM65, C1orf53, CCNY, ZNF18, PGPEP1, RIC3, S100A1, HTR6, CHD5, TRAPPC6A, ZNF296, BCL2L15, NEFH, TMPRSS9, CD69, LTBP1, ITGB4, NUP210L, PTPN22, ZIK1, RPL27A, PLA2G2D, KIAA0040, MBD3, EIF2B5, TOMM40, UBA3, HIPK1, GCSH, GPR61, MAP4K3, MX2

Column: annrheumdis-2018-213412supp002.xlsx-Table_S6-Unnamed_4
Genes (1798): COQ8A, ADAM22, ACTN1, SGTA, PLCB4, LAMP5, FTO, PGF, ST7L, MRPL38, RBL2, DYM, BACE2, ADPRM, PLEK, PAK6, RXRA, HSD11B1, TYMS, RASAL2, HTR6, COXFA4, MT1F, CARD6, CAMTA1, CDA, CSDE1, DZIP1L, SNAP47, ZNF43, LINS1, FAM135A, ZNF462, WNT9A, CXCL9, HDHD2, BCL3, SHISA4, LY86, MAP2K4, PDHX, RCOR3, ACYP1, FOS, PPM1J, EXD2, MAGOHB, GIPR, MCEE, RAB38, ESPN, KLC3, EEF1D, ZBED4, FOXO3, TLR4, LRRFIP2, AMH, LHX4, CLASRP, ZNF304, GTSE1, AUH, KIAA1614, STXBP5, PCSK4, GSKIP, ZNF100, ADAMTSL5, S100A5, ARK2C, COX10, FOSB, FBXO33, SOX7, GANC, LY6E, PTGDR, ABHD17A, THUMPD2, TAFA1, TNRC6A, ISCA2, ARMC2, FKBP11, NRIP3, CHI3L2, ACAA2, SLC35B2, AKIRIN2, MTNAP1, CDC42SE2, PTPN7, JKAMP, RPAP2, AEN, TTYH2, ZBED5, FIGNL1, TIMM13, CLEC12A, TPM3, AP3D1, TMCO4, NPM3, S100A9, ZNF93, TMEM41A, PKD1L2, ARL6IP6, ALDH8A1, BTBD8, H3-3B, PLEKHD1, NDC80, GRB14, NPHP4, NECTIN2, TRAF6, CXCL10, ME3, IGF2BP2, MYO7B, SQSTM1, GGA3, PGPEP1, TMED10, FRS2, CXXC1, PEX11A, SCO2, NEDD9, DET1, RHOH, ORM1, FZD5, ZNF211, RMDN3, SMAD4, RSPH4A, ZNF296, CTSB, DYTN, TOR1AIP2, GATAD2A, SEC31B, RARS2, ADI1, ST6GALNAC2, GPX4, OGA, BBS2, CAPZB, OTUD3, LIAS, CHST14, CCDC126, CAPN11, IRF2BP1, COL19A1, DCAF5, ATP6V1G1, SMAP1, NECTIN1, KIF7, NOLC1, CSRNP1, SYCE1L, SRD5A1, STK36, SF3A1, TTC38, GEMIN6, RHOQ, KLHL26, ENOSF1, DENND6B, EEF1B2, SMPD2, TRAPPC2B, MEF2B, CRELD2, ZNF530, NAGK, RUFY1, TGFB3, MYRF, ETAA1, NDUFS1, SNX3, FEN1, FAM221A, IER3IP1, FAF1, FRMD6, TMEM258, ZFP28, CDKN2C, THOP1, UBA52, COMMD6, ATMIN, RGS17, ENDOU, FBXO48, ELOVL3, GRAMD1B, SHC1, MRPL22, LTBP1, GHITM, ATG4C, DAB2IP, SCN3A, KLHL6, PGCKA1, TECTA, SKA1, TRA2A, UPF1, TRAPPC3L, SMAD2, THBS1, PATJ, MTMR9, TOMM40, ADAM23, GSTM4, NFXL1, CACYBP, DEFA4, FAR1, NKPD1, LYSMD4, VDR, TBC1D1, C2CD2, KLRB1, PHTF1, ESR1, CHRM3, SLC25A42, RPL27A, SLC25A26, FBXO3, MYO5B, TOR3A, RPL38, ZBTB24, SYNE3, FBXO5, AANAT, MTRF1L, PPEF2, ATP8B3, MAP3K1, TMEM71, C15orf62, CARD16, PPARA, XBP1, MIF4GD, ESF1, CDC5L, CLIC6, IVD, ESYT3, SLC16A1, S1PR1, CD69, NFE2L3, ME2, LIPH, TMBIM1, IPO7, RAB13, CLPTM1, KLF4, KCNMB4, XYLB, JMJD7-PLA2G4B, CTR9, ABHD13, MAB21L3, PHF13, MAPK9, NF2, METTL21A, MLH1, EDN1, TXNDC5, PICALM, N4BP2, MYO6, CACFD1, SMCHD1, POT1, PKD2L1, GSTM3, CERS3, NDUFB8, PHACTR1, EXOG, RCAN1, PINX1, PSMC6, ICE1, FBF1, SUGP2, PDS5A, KCNC4, RAB3C, NCK1, PPP6R2, SLC35E4, CLEC2D, STK17B, HP1BP3, IFFO2, PLA2G2C, KCNE1, MBNL2, CCNT1, MRPS11, ZBTB21, LYRM7, CSRP1, GPBAR1, MGAT4B, IL6R, TRIM66, PSD3, DVL3, TYMP, NAT10, CUL2, CCDC81, ATP8B2, TMPRSS9, MORN2, DCBLD1, TBC1D4, CHKB, NSUN2, SLC22A15, PYGO2, NEK7, PES1, SEH1L, UNK, RAD51, AAMP, WHRN, USO1, HDAC10, BEST1, CNTRL, EOMES, DDHD1, IRAG1, PSMA7, AKR7A2, SSBP4, CAT, APLF, MROH6, SLC25A38, ST3GAL1, PLA2G4A, SMC1B, HHLA1, PRPSAP1, PROK2, TAF3, ARF3, ILF2, ZNF444, NUP50, DPH5, AKTIP, C1D, AP3S2, YJEFN3, EIF4G2, ACOX1, ATF7IP, TMEM161A, EPHX4, UBE2Q1, NBN, PNO1, LMNB2, STOM, SNAP23, CXCR1, TGFB2, TAS2R19, ERCC2, VWCE, TENT4A, VEGFA, IMMP2L, ZNF354B, KLF3, SNRPD2, INO80D, TASP1, NIPSNAP1, PGM2, GBF1, DMWD, TEX261, CXCR2, L1TD1, GEN1, EIF2AK4, LMBR1L, CIB1, A2M, DNAJC17, VPS37C, AMMECR1L, MAP6D1, DISP2, TRAF5, MEX3C, REL, HSPG2, ZC3H3, PRKD2, ARHGAP35, TNC, SPHK1, MICU3, HMCN1, LYNX1, EIF4G1, MRPL58, ZWINT, PSMD5, ZDHHC21, SLC12A3, ECE1, LMF2, ISM1, PPP1R37, PARM1, AHCYL1, SYT2, GSDMD, COL23A1, ZNF638, EWSR1, PRKAA1, OSBPL3, UBA3, CCT2, PARD3, PEX13, TXNDC16, TSLIG3A, CCNYL1, BCS1L, MR1, PRDM15, CX3CR1, MIER3, PPM1L, TUB, APOLD1, ZNF277, AP2S1, ELAC2, ZNF710, ELL, PBXIP1, MAPK8IP2, GPR27, STRN4, ATP6V1E2, ASRGL1, HID1, CES1, CLCN2, MTFP1, INTS3, MLC1, MBP, C16orf46, QTMAN, EOGT, CDC42EP4, PPP2R3A, TSPAN2, TMEM41B, SETD4, ZNF77, CNOT8, PSMA8, SEMA4G, ANGPT2, ZNF17, NBL1, NDRG1, CDK3, ATP1A1, INCENP, FAM234B, HNRNPH1, TCL1A, CRTC1, RNMT, KCTD1, CEMIP2, PRR5, HPS6, ATP13A1, TLR6, MRPS7, SBNO2, RAB28, WDR77, OCIAD2, RELL1, TUBGCP6, ZFYVE19, CDR2L, SUMO2, EVPL, DNAJB11, WEE1, MT1E, AGPAT5, INAFM2, FAM13A, JSRP1, CMC2, ZIK1, ZNF154, VCF1, FAM86B1, NDUFA8, CDK13, TUBA1C, DPCD, POLG, RPS7, WNT8B, FRYL, ACVR2B, WBP2, SLC35G2, KLRF1, ZNF438, NUP107, TMEM220, IFTAP, ACOT7, PBX4, DACT1, SETBP1, RAB14, SLC5A11, PANX2, VILL, HOMER3, AMIGO1, SEC14L2, USP1, JTB, CARHSP1, AIMP1, GRIK1, ZFP41, RYBP, PARVA, NIPAL1, ZNF547, JDP2, PRSS23, GPR135, KLF7, ZNF521, RNASEH1, ST6GAL1, MRPS14, FAXDC2, ZNF618, LMO2, NUDT7, MAP4K3, AMPD2, SMIM14, SOAT1, DNAAF10, CDC42BPA, RPL39L, COG1, FOXJ1, STYK1, ASB7, AARS2, SDHAF2, LANCL2, TRAF1, SLC25A19, CFAP53, TENM4, LMOD3, PHLDA3, AP1B1, SBF1, ITIH5, ADCY2, EMP1, SCAF4, UGDH, JMJD4, ABHD2, GRIK4, ZNF90, ZAR1, MYO15B, MOB3A, FOXP1, ZNF264, APIP, TNS1, GORASP1, KLRC4, ORC3, TMEM135, IER5, TTLL13, OLFM1, TICRR, CD5, INAFM1, ITPKB, ACBD6, KLRD1, KCNN3, HNRNPA2B1, ZNF430, TNFSF10, LSM14B, DHX57, GEMIN7, RUNX1, PTPRC, HIKESHI, ZNF253, CREB1, SCML4, CD58, PLD1, PLXNB2, CEPT1, ZNF555, RNF141, TMEM9, SLC2A12, PCCB, EHF, PAPOLG, TMEM212, TMF1, CNN3, PIAS2, TNFSF13B, THEM6, RIOK1, STX6, UBALD2, ZNF57, EIF3F, ZDBF2, BATF, CHD5, GPBP1, RAB3IP, LLGL2, DLST, MAP3K8, KANSL2, ZNF582, TSPYL1, MFGE8, RND1, RAPGEF3, IL20RB, SMIM8, ABCF3, C1orf53, SLC39A10, UBAP2L, MX1, FSIP1, IPO9, RPL9, ANKRD53, LIG4, NCAPH2, TRANK1, NT5DC1, TEC, SLC39A3, GNAT2, SNRNP48, ZNF773, YEATS4, ALG14, LDB1, MBD1, TBC1D9B, LSMEM1, APOE, KLF16, PPP1R12B, TPR, FKRP, RB1CC1, NT5C, SPPL2B, BCL6, S100A12, GATAD2B, SEC23A, KLRC3, DDX47, ZNF749, KXD1, CYB561A3, TTLL11, TAS2R10, CIRBP, SANBR, ZNF416, C5AR2, GNAI3, GNAO1, ECE2, NFIL3, FTH1, PPIL6, SESN1, CYCS, CRTAM, GSTCD, ALPL, MSH6, ATXN10, B3GAT2, ARHGAP45, WNT7B, LCMT1, CHRNB2, AKR7A3, RAPGEF6, DDX49, ARL6IP5, EMC1, CD207, FZD4, TMEM170B, UBXN10, TNFSF8, RNF207, RPUSD2, ZNF738, GPR153, INO80, AHI1, LRRC57, ST6GALNAC1, ADAMTSL2, SDK2, FBXO46, SLF2, ARMC8, ELF3, MAPK12, C18orf32, ARMH3, DRAM2, SPTSSB, PYURF, PLBD1, RDH14, TMEM216, GAS2L1, FLAD1, UGGT1, ERLN, PFKM, RPE, TIAM1, SPTLC3, MPLKIP, GSTM2, ZNF626, RNF26, ZNF519, GNG8, TLE2, HAPLN3, CRYGS, NEK9, ASCC2, BCL11A, LRRC28, METTL22, SIRAL2, NEIL2, ZNF431, GLRX5, MIPOL1, HNRNPLL, IGSF3, DAAM1, AMPD3, TIMM9, CBX3, RBM15, MSL2, SPRED1, AMFR, SS18L1, TGFBR3, RGMA, BLOC1S3, PGLYRP1, TUBA1B, ADM, MON1B, TMEM186, NUSAP1, CNOT9, TTC33, SLC35E3, RAD23B, ZNF551, PSTPIP2, ARSA, DGKG, RASGRP3, SRP68, ZNF142, BCKDHB, COL10A1, ZFYVE26, E2F3, GALM, TRAPPC6B, HAX1, GSG1, CD164, SDHAF4, CCR8, TRAPPC6A, NAV1, DOCK4, PLIN1, SFMBT2, ZNF134, CHP1, JRK, SLC1A5, INSIG1, ARPIN, TRAF3IP3, SLC15A3, ZNF879, SAP130, ZNF493, TBC1D10A, IGF2BP3, MKNK2, IFRD1, GRB2, LTBP2, ISYNA1, ZNF471, NMD3, SYNM, PAXIP1, DMPK, MBOAT1, GPRIN3, TKFC, TBPL1, RFXANK, SAE1, ARMC7, KIAA0586, TTK, NAP1L5, SPIRE1, SLC35A1, RREB1, ESRRG, CCSER2, HMGN3, PTPN2, TMEM109, CLEC1A, GLI4, CCDC9, SF3A2, SH2D4A, PRPF19, MARK4, ADAR, MED10, SCN11A, S100A1, MORC3, SVIL, HIPK1, ASB8, PSMA5, SLC38A11, CIMAP3, ERH, TRAPPC12, TRIM44, BCL2L15, SNCA, WWOX, KANSL1L, DAGLA, MAP2, CMC1, POLL, LDLRAD4, TMEM138, ZBTB48, L3HYPDH, BRD1, TTBK2, CASP1, TRIM33, FDXR, CHAF1B, ACAA1, GGTA1, MEF2A, GSN, METTL23, OSM, SIGLEC15, RNF215, POLR2E, NEK2, MAPK11, SMC6, SHE, FNDC3B, LARP1, CEP76, BTBD10, SRSF7, C1orf162, FBXW4, TSPYL4, CASP4, ZNF641, TMEM151B, ABHD17B, TYRO3, RABL2B, OLFML1, MYO16, BRD3, TROAP, SFXN3, DNAJC11, AURKC, EML2, RPL17-C18orf32, SUPT3H, H1-7, BLM, ZNF354C, EMID1, CSF1, PMVK, RECQL5, METTL4, PLCB1, STARD9, PRR4, SESTD1, ZNF85, KIAA0930, UNC13D, KIAA0040, CANX, GALNT3, RNF157, KPNA5, TBCEL, TCF3, PLK2, B3GNT5, ZSCAN5A, FRMD4B, TSEN54, CALB1, VPS39, G3BP2, ROBO1, DBH, KIF21B, CEP57L1, CYGB, PTGS2, TIGD5, MTPAP, AKR7L, TOP1MT, GEMIN2, FERMT2, NEK10, CCDC86, CAPN3, TLE6, CLK4, RTF1, OSTM1, MAPKBP1, ARHGAP15, KLRC4-KLRK1, PLA2G4B, S100A6, KLHDC7B, MAU2, TCN2, IRF6, ADD2, FKBP8, KCNIP2, VOPP1, EPAS1, TMEM132A, LPCAT2, NR3C1, ARHGAP44, CSGALNACT1, SLC8A1, TTC7A, ARPC2, ASAH1, BORCS8, OIP5, ZNF543, DAZAP1, MPHOSPH10, HEBP1, SARDH, CIMAP1B, TTLL5, CASP5, PIGF, ZNF554, UBE2T, BUB1B, MICOS10, CNOT2, ISG20, PARP1, PINK1, S100A13, REEP6, ITGA9, PUS10, MYB, MFSD11, DOCK7, CEP192, COPE, NR2C2AP, C9orf85, CLEC2B, SBF2, ARMC6, PPP1R13L, PNKD, STYX, CABP7, XPR1, GPRC5D, RALGPS2, NEFH, RNPEP, CSMD1, ZNF696, ORM2, C1orf146, MIDN, LDLRAD2, TMEM9B, GAPT, EPM2AIP1, EIF2B2, ERCC1, ABTB2, CPSF7, NUP210L, EIF5A2, RSBN1, GRB10, ZNF460, ALG3, GNPNAT1, LDLRAD3, FBXL17, EIF4G3, BLK, KCNAB2, ADCY6, ARL8A, VPS8, NUP93, ARHGEF12, CHTOP, KIN, MOV10, SNX10, COMMD9, APC2, LRRN3, COBLL1, CLMN, SLAIN2, OCIAD1, SETD9, FADS1, JMJD7, ZNF671, NDUFA13, TLCD5, BAHD1, GATA3, SLA, STAG1, TRABD, PXDNL, HSP90AB1, EXD1, SLC39A9, ARHGAP17, ZNF429, RAG1, ABL2, BMAL1, CCDC141, ADGRB1, LYVE1, STK33, RPL22L1, DDOST, SC5D, PSMA3, SLC39A1, GFI1, SUGP1, NPC2, DCLRE1B, LMCD1, RPS15, PLEKHJ1, DIRAS1, CREB3L4, RHPN1, ADAT3, CDKN1B, TNFRSF25, POLR2H, CENPN, CCDC175, SEMA4B, ELOVL4, CLEC7A, CEACAM19, GMIP, ZCWPW2, ZNF419, PHF19, CAMK2N1, SAXO4, OGFOD1, DENND2C, MLH3, CDK5RAP2, ZNF354A, ZNRF3, PTGER4, MRPL43, ZNF805, IDH2, HAUS1, DOP1B, COL27A1, SASH1, CORIN, RWDD1, CBR3, SYNE1, CD6, SLC16A5, RAD18, TRIM47, HES2, MRPL14, PTGDR2, SLC16A4, TXK, TTN, DENND2D, AK9, SGCD, FDFT1, ZNF180, ZNF714, FCF1, PMM2, CWC22, SLC27A3, ACTR10, TMEM106C, TMEM106B, STRIP1, NDUFS7, DOT1L, BOD1L1, NLRC5, TTLL4, FASTKD2, KMT2D, GLMN, LTK, ZNF835, TMEM168, CD44, ZNF506, SOCS5, TMIGD3, ZNF292, PTPRB, BCL11B, EPHB3, FCN1, HSPA8, MSH2, THAP3, TMEM156, RPGRIP1L, REXO1, CDPF1, RAP1A, ARID4A, ZNF18, GAN, WNT1, TTC23, PPP5C, CKS1B, AKIP1, SLC4A7, MCFD2, EIF4A2, ERO1A, RASGRP1, CASKIN2, BTBD2, CETP, AK7, MMRN1, WDR19, CCDC61, INTS12, TG, CRTC3, PZP, PPRC1, AP2M1, TMEM63B, FANCI, ZBTB7C, HERC6, PLEKHM3, HS6ST1, VASP, ZNF470, CAPRIN1, DNAH7, HINT1, ICMT, GAMT, TAS2R14, FLVCR2, MYT1L, KATNAL2, PTGIR, KLHL5, HERC5, CLEC12B, FAM131A, SRSF2, YES1, CRIPT, GEMIN5, LYZ, MICAL1, CLEC1B, NFIA, MIOX, STK31, TMEM94, PRPF40A, LAMTOR5, ABCC5, CYB5R2, SLC30A1, OSBP2, USP7, TSNARE1, CDYL2, C8orf34, UGGT2, TTC27, CMIP, PAIP2B, SRP14, CDC7, ZNF143, TBCCD1, CNTLN, RCHY1, ZNF737, CYB561D1, SCD, LSM7, WDR48, ABAT, PSMG2, NUP85, CNRIP1, DUSP18, PHF20L1, UBR4, ZUP1, ZNF667, DICER1, SLC14A2, LRRC25, OAZ1, TRA2B, PRCD, BCAS2, NGRN, PSMD2, PLA2G2D, HBS1L, IFT43, TM2D1, THAP6, TMEM87A, CLEC9A, DYSF, SLC11A1, AKNA, GADD45B, ZNF101, LRIG2, CATIP, OAF, KREMEN1, OXGR1, ZACN, KLHL24, UNC80, RRP15, STEAP4, SYMPK, DSEL, SCUBE2, DBR1, SIKE1, TMEM178A, GOLGA4, ASTN2, SCAMP4, HIF1AN, GSTM1, SIX5, NAAA, TSSK6, RPSA, ATG2B, NFKBIE, PRKAG1, GNG2, NRN1, ZNF772, AZI2, PDGFD, BTRC, NRAS, CCDC158, DNAAF11, NDUFAF5, SMIM5, RAB32, TMEM268, ZKSCAN2, MRPS18A, ELAC1, CRTC2, EHD4, ZNF583, GSTM5, DENND4B, AQP10, MXRA7, RHOC, EIF4E3, TAF4B, DEFA3, THOC5, S100A8, GDPGP1, BBC3, SEC63, GABARAPL1, PRICKLE2, RBBP6, GALK1, PCNX4, PRELID3A, NT5C1B, ZNF623, SMC5, CLEC4F, F13A1, DEFA1B, RPAP3, VAV2, WNT10B, TUBA1A, S100A3, TRPM3, ZNF549, ZNF678, ZNF548, JMJD6, ANPEP, LMO7, ZNF106, C19orf25, CCSER1, OPA3, LIMS2, OXTR, XKR6, MUL1, PIM3, ADM2, MT1X, LTAP1, ZNF644, GFUS, KNSTRN, TRMU, GFPT2, PKDREJ, OLR1, B3GALNT1, INTS10, PCMTD1, YBX3, TRIM65, CCNY, MAGEF1, MSR1, SCARB2, NUP54, KCNA2, PHIP, SLC14A1, S100A4, PROX2, CALM3, RUNX2, RAP2A, FBXO11, RNF130, RPL22, SH3BGRL2, OVGP1, GPR61, SUSD6, PPFIBP2, HERPUD1, RPS27, LOXHD1, CDHR1, ZNF708, LCA5, CPM, SRI, ZNF14, FIG4, RHBDF2, SLC66A1, ADAMTS17, LGR6, SOS1, GPR137C, RTP4, SPTBN5, DENND5A, NME9, EPG5, MEX3D, MCF2L2, IRS2, USP37, ANO5, ITIH2, PDZD7, FBXO4, MT2A, SWAP70, LMBRD1, COL5A1, MIMS1, ITGB4, BMP6, PPP3R1, RUFY4, WDR33, LYPD2, QPCTL, HIVEP1, SPATS2, VWA5B1, PLCD4, KLRK1, CTDSP1, RABGAP1L, CSNK1G2, UQCR11, MACROD2, ATXN7L2, VANGL1, FBLN1, STK11, RIMOC1, UQCR10, NUDT21, MYD88, SS18, FADS3, SAP30BP, MDM2, TMX4, DENND2B, SGK1, PSEN2, C5AR1, DNAI2, GNG7, DENND1B, SLC48A1, RELB, UTP25, PCM1, CDAN1, RPAP1, KLRC1, TBCK, UBE2O, ZBTB7B, CALM2, ZNF707, NBPF3, MRPL46, MYPOP, UMODL1, FADS2, DLEC1, STBD1, ZMAT5, SHANK3, NDUFAF1, ZNF682, C6orf163, SYK, EED, USP48, SLC2A6, YLPM1, CHD9, RAP1GAP, RASL10A, DSP, WASL, SSR1, TLR10, C1orf74, PNN, SLC29A1, CCDC157, NDUFA5, PRR5L, ALG12, CPEB2, ZNF787, RTN1, KCNA3, HAPSTR1, SNAPIN, PAPOLA, CDC42, CEP350, MSRA, ZNF71, RNF25, RPL17, UBE2K, MCPH1, SCN5A, H3-3A, ACBD3, EIF2B5, TIMM17A, SUGCT, FAM174C, ZNF236, CBR1, ADAMTS2, ADTRP, ATP10D, PLCB2, YIPF5, ARK2N, TMEM160, NID2, FAM114A1, OXCT1, LSM4, PRG4, MAGI3, C14orf132, FBXW2, SOD1, EFNA5, OXSR1, LINGO3, DACT3, ZNF774, DHX34, IZUMO4, TIGD2, GCSH, BMF, SENP2, KLHL21, HERC3, BNC2, SENP1, NFIB, SLC39A11, NAT1, RPS6KL1, SEC61G, DDX23, POLR2D, MYCT1, DECR1, ARHGAP26, VN1R1, IQGAP1, CBY3, QRICH2, VIL1, TAF4, LRIF1, CAPZA1, RTN2, HDAC7, RPL37, NOL9, TLCD4, KLF9, WDR5, GPATCH2, LRRK1, TNIK, TLR1, TAS2R20, EFR3A, POLR1G, MRTO4, CREM, KNL1, MBD3, FAM47E, OSGIN2, LIN9, CACNB3, GPR25, UCHL3, KCTD2, EXOC7, PTGER2, RAD51B, MRAS, TTC21A, LZTS2, PHF14, ZC2HC1C, PEG3, LPAR2, DSE, PPA2, GPATCH2L, LIF, TSLIG3B, PLEKHG5, RIPK2, UPK3A, SPMIP4, KIF17, RFC4, ZC3H4, ZFP2, RHBDD3, MAML1, CLMP, ETV5, PVR, FAM167A, MTMR3, UBASH3B, IWS1, PPM1N, GCHFR, SCO1, MX2, ARHGEF33, CNOT6, CXCL11, GPR19, CTDSPL, MCTP2, RBM47, RIC3, HHAT, HAUS2, IKZF1, SDAD1, CPSF6, CD53, RWDD3, ZNF202, AP4B1, YEATS2, RFC1, DDB1, ZNF486, MEGF9, TOR1AIP1, KLRC2, MGA, CTSC, PTPN22, RHEBL1, AREL1, ZP1, DRC2, SUCLG2, PLCD1, NAPRT, FAM20B, ZEB1, PARL, ARPIN-AP3S2, ZEB2, QSOX1, CDKAL1, GRIN2C, C5, ZFP36L1, CPT1B, FNIP1
